Gene lists read by software from the paper's tables and supplementary files (Rummagene). Names were converted to human gene symbols, whatever the organism studied; row order is not kept.

Genes (18): TUBB6, FXR2, ST6GALNAC1, CTNNA2, TBC1D10A, STAB1, TLE6, IQCH, PRSS50, C1orf35, SYNGR2, KDELR1, PDK3, SOX1, PUS3, CHMP1A, PPARGC1A, ACADL
Column: ddr416.nxml--Rank
Caption: we identified numerous sites throughout the genome exhibiting disease-associated differential DNA methylation (Figs 1, **2**)  The top eight differentially methylated CpG sites for each of the three diagnostic analysis groups, ranked by a combination of both mean Δβ (well-twin minus ill-twin) and statistical significance1ACADLTBC1D10APUS3FXR2TSP50PCOLN3SOX1SYNGR2KDELR1PDK3PPARGC1AFLJ90650TUBB6TLE6STAB1PPYR1CTNNA2ST6GALNAC1C1orf35IQCH

Paper: PMC3221539
